Paper: PMC8786676
Source: Rummagene, which extracts columns of genes from supplementary tables. Genes are given as human symbols even where the study used another organism, and not in the table's order.

Column: mmc3.xlsx-2-deltaCt_CTRL_20_Gy-Unnamed_1
Caption: Data S2. Transcriptomics dataset, related to Figure 1Data S2 shows the 2-ΔCt and the Ct values of 308 mRNAs measured using RT-qPCR in unexposed HUVECs and HUVECs exposed to 20 Gy of ionizing radiation at different times post-irradiation
Genes (304): CSF3, IL1A, HEY1, TNFSF10, IL7, TIMP3, BNIP3, LRR1, BID, CFLAR, LRRC17, FOXC2, ANGPTL1, PEA15, SELE, CASP8, CASP1, BIRC6, TNFRSF1B, CCL5, IKBKE, HLA-DRB1, FAS, CACNA2D1, CD40, PDGFRB, MAPK1, PLCB2, SLITRK6, HIP1, EGFR, LRRC2, PTAFR, CARD6, GRN, BMPR2, ITGB2, RELA, CCR4, EPHB6, ANGPTL2, BDKRB2, EPHB2, IFT57, ERBB3, ROR1, MC2R, BAK1, CXCL12, TNFRSF1A, TNFRSF18, HGF, GFRA2, FN1, ACVR2B, CSF2, FLT1, ECE1, PDE4B, PLXNA2, TNFSF13B, CDH5, ADAMTS1, BIRC5, PROX1, MST1R, KLK14, BNIP3L, C3, BCL3, FLT4, EDIL3, LTA, IL2RB, RIPK2, TFRC, PDE4A, NRP2, HMOX1, CCN2, EPHB4, TNFRSF25, DEDD, IRAK1, BAX, BCL2L10, ANGPT2, CACNB4, NAIP, FGF2, TGFA, ITGAV, PLCB4, NFKBIA, IFNB1, HRK, VEGFB, THBS2, BCL2A1, MDK, PLXNA1, GUSB, BIRC2, IGF1R, IL33R, ITGB3, TGFBR2, FGFRL1, CD68, REL, CASP2, BDKRB1, PLXNB3, EPHA5, PDGFB, EPHB1, TIMP2, CXCL2, CASP7, CXCL11, B2M, PLA2G4C, TNFRSF21, CD38, INSR, VASH1, MMP2, SERPINC1, EDN1, MAPK8, TBK1, RSU1, IL1R1, DDR2, PTGIS, SEMA3F, PLXNB2, BIK, CASP9, BMPR1B, ENPP2, LMTK2, MERTK, NOD1, VCAM1, SMAD7, IKBKB, HSPG2, GAPDH, ITGB1, CARD9, PMAIP1, PLA2G1B, TGFB1, XIAP, IKBKG, BCL10, FGFR4, PLCE1, BCL2, COL4A1, GFRA1, PIDD1, TNFRSF10A, HRH1, BCL2L11, PLXNA3, DEDD2, ALOX5, LTBP4, COL4A2, MCL1, PGK1, CASP3, BIRC3, PLCD1, LRRC28, CEACAM1, ANGPTL4, CD44, COL4A5, PDE4D, PLCG1, KIT, BCAP31, COL18A1, STYK1, HRH2, ANG, SELP, NFKB1, DAPK1, BOK, LTB4R2, FADD, ACE, RELB, PYCARD, CYSLTR1, FGFR3, PLXNB1, DDR1, VEGFA, TBXA2R, EPHA2, IL6, THBS1, COL15A1, LTBP1, CASP4, IL18, A2M, PTGS1, TNFRSF10B, SMAD3, NOD2, NFKBIE, SLIT3, PTGS2, RYK, NFKB2, ACVR2A, TYRO3, LTA4H, HTRA2, FGFR1, ICAM1, MAPK3, LTB4R, ADGRB1, ACVR1, PLCG2, LTC4S, MAPK14, BBC3, FST, CCL2, BCL2L1, CES1, MET, BHLHA15, NFKBID, ANXA5, DIABLO, TGFBR1, PTGIR, IL1B, CXCL8, NLRP1, VEGFD, TNFSF15, LYVE1, FBLN5, TRADD, CHUK, ADRB2, CXCL10, IL12A, TEK, SLIT2, TBXAS1, NFKBIZ, TNF, PLCB3, KDR, LTB, IL15, PLXND1, CASP10, PTGFR, EPHA4, ANXA1, PASK, BCL2L2, CD34, ITGA4, NR3C1, ACVR1B, CRADD, CASP6, RIPK1, TIE1, AMOT, AXL, APAF1, NFKBIB, ACTB, PLXNA4, ERBB2, ANGPT1, ACVRL1, STAT3, BAD, SKI, PECAM1, PLA2G5, BCL2L13, VEGFC, FGF1, CSF1, ADRB1, ANXA3, PTK7, NRP1

Column: mmc3.xlsx-Ct_CTRL_20_Gy-Unnamed_1
Genes (423): LTBP4, KDR, PLA2G7, HRH3, TFRC, RPL3L, RIPK1, CCR7, COL4A2, IGF1R, FGF1, CDH5, C3, PROK1, CXCL8, NFKB1, PTGDR, BCL2L10, ANGPTL3, CASP2, BOK, EPHA8, CASP6, IL33R, TNFRSF21, DEDD2, KIT, LTBP1, EPHB4, TGFB1, CES1, PDGFRB, GFRA3, IL17A, HLA-DRA, CASP1, TBK1, HGF, FLT3, CARD9, F2, TRADD, ADRB1, ACVR2A, APAF1, ACVR1B, PLA2G2A, CASP14, IRAK1, ECE1, NOD2, NRP1, PTN, BMPR2, CASP7, ENPP2, KNG1, CD44, FBLN5, TNF, VEGFB, LTB4R2, CCL5, ERBB2, PRL, GFRA1, CRADD, MERTK, BAK1, LRRC2, MST1R, VEGFC, NOD1, INSR, NFKBIA, PLA2G5, CASP3, CXCL10, ADRB2, PYCARD, NOS2, COL4A5, CNMD, HRH2, ADAMTS1, IFNB1, COL4A1, PDE4C, CXCL2, MAPK3, CHUK, VEGFD, LEP, IL2, HTR3A, GZMB, EGFR, HTRA2, CD28, KLK1, PLCB3, NTRK2, GAPDH, PLA2G4C, EDN1, TIMP3, HEY1, TNMD, FLT4, PLXNC1, PTGER3, CD34, BIRC5, PTPRC, BHLHA15, PLXNB3, BMPR1B, TNFRSF10B, FGFR1, MDK, IL1B, BAD, KLK2, DDR1, PDGFRA, HIP1, CACNA1C, CCL19, FGA, REN, BBC3, COL15A1, FOXC2, GFRA4, CCL2, CASP4, PTK7, SEMA3F, IL1R2, CCR2, MYH6, GFRA2, KLKB1, PLXND1, IL9, FN1, GRN, HRH1, NFKB2, INSRR, BCL10, PF4, PTGFR, IL7, IKBKG, TEK, ALK, FGF4, PASK, CD3E, PDGFB, ACVR1C, RELA, CD38, CEACAM1, TNFSF13B, CXCL11, PLA2G2D, SLIT2, CD80, PLXNA2, ANXA1, PLXNA4, SERPINC1, IL1RAPL2, CXCL12, CYSLTR1, TNFRSF1A, ITGB2, ROS1, ITGAL, FGF2, VEGFA, ITGB1, MMP2, ALOX12, EDIL3, ANGPTL2, SMAD7, ADGRB1, PLCB2, EPHA1, BCL2, DAPK1, FAS, IL2RG, HSPG2, RYK, CACNA2D1, LYVE1, LTA4H, NR3C1, PLG, IL2RA, BCL2L11, ANGPT2, CD8A, ICAM1, CASP5, NFKBID, MAPK8, KLK15, LTB4R, BNIP3L, NFKBIE, MAPK1, HLA-DRB1, NFKBIB, ACTB, IKBKB, THBS2, CD68, PTGS1, ITGAM, TBXA2R, ACVR1, CCL3, BIRC6, CARD6, AGTR1, PLXNA3, TYRO3, TNNI1, TNFSF10, SELP, ITGB3, ANGPTL4, AXL, MCL1, COL18A1, GUSB, ANGPT4, PLXNB1, RET, ERBB4, STYK1, CASP8AP2, PIDD1, TNFRSF18, KLK14, TNFSF15, PLXNB2, MUSK, PTGS2, CD19, IFNG, TBX21, PLCG1, DEDD, BIRC7, CACNB4, HMOX1, PDE4D, LRR1, VCAM1, PLCG2, CACNA1D, PTGIR, TNFRSF1B, EPHA3, EPHB3, TIE1, BCL2L1, BAX, CCR4, BCL2A1, PLA2G1B, CYP7A1, SERPINB5, MAPK14, CD40LG, IL12A, IL4, TNFRSF25, CCN2, PECAM1, ROR1, LRP2, MET, FGFRL1, RELB, BID, LTC4S, ACVR2B, ANGPT1, B2M, CTLA4, ANXA3, GNLY, BCL3, CXCR3, PLXNA1, FADD, BNIP3, KLK3, IL2RB, TIMP2, SERPINF1, CSF1R, AGTR2, PLCE1, BCL2L13, TGFA, IL10, NAIP, ALOX5, SLITRK6, PLCD1, PMAIP1, EPHA4, FST, HPGD, CYP1A2, PLA2G10, IL12B, DDR2, BDKRB2, CSF2, ANXA5, IL5, DIABLO, ANGPTL1, HRK, PTAFR, ACVRL1, CFLAR, NTRK1, NLRP1, STAT3, BIRC3, IL3, ITGAV, PDE4B, BIRC2, LTB, FLT1, IL1A, CD4, PTGER2, ANG, CASP9, NRP2, PDE4A, LRRC28, PRF1, AMHR2, FGFR2, HTR3B, TGFBR1, LMTK2, CCR5, CASP10, PGK1, IL1R1, EPHB1, IL13, TNFRSF10A, XIAP, NFKBIZ, PROX1, EPHA7, BCAP31, EPHB2, SLIT1, CSF1, VASH1, FASLG, CHGA, FGFR3, PLCB4, IL18, A2M, SLIT3, PTGIS, ACE, ICOS, TBXAS1, IL6, EPHA5, MC2R, SKI, AMOT, BDKRB1, SELE, PEA15, TGFBR2, NTRK3, COL4A3, THBS1, LTA, LTK, BCL2L14, REL, CSF3, ERBB3, EPHB6, RSU1, IFT57, FGFR4, BIK, CD86, SMAD3, CACNB2, LRRC17, CARD18, EPHA2, CASP8, IL15, CD40, RIPK2, IKBKE, BCL2L2, ITGA4

Column: mmc3.xlsx-Ct_CTRL_20_Gy-Unnamed_3
Genes (303): KLK14, BIRC5, MAPK8, LTBP1, CD68, HSPG2, ACVR1B, COL4A5, LTBP4, BCL2L13, BHLHA15, B2M, FAS, NRP2, BAD, C3, PTAFR, CSF2, IL1B, PLCB4, CCL2, BOK, LRRC17, GUSB, GFRA2, HEY1, HRH1, PLCG2, CXCL10, LYVE1, TGFBR1, BDKRB2, EPHB2, BCL2L11, EDN1, PTGS2, PGK1, CASP10, CASP1, LTB4R, FST, BCL2L2, PTGIS, PTK7, ANGPT2, DDR1, CYSLTR1, SMAD7, COL18A1, IL6, NLRP1, ANGPT1, MDK, FGFR3, NFKBIB, ITGAV, AXL, BCL10, CXCL12, ANXA5, TGFBR2, LTB4R2, CD44, CHUK, EPHB6, BDKRB1, VEGFA, APAF1, ANGPTL1, GAPDH, PLA2G1B, PLCB3, PDE4A, ITGB1, IFNB1, CACNA2D1, PLXND1, BID, CASP6, TYRO3, FGF1, CASP9, TNFSF15, TEK, EGFR, IL15, PROX1, EPHB4, MAPK1, PLA2G4C, TIE1, ACVRL1, BCL2A1, BIK, TNFRSF1B, BCAP31, CSF1, ACE, MCL1, ECE1, CFLAR, SERPINC1, RIPK1, TNF, COL15A1, PLXNB2, ANGPTL2, LTA4H, TBXA2R, PLCD1, TRADD, STAT3, MAPK3, HTRA2, NOD1, IRAK1, IL1A, TFRC, AMOT, PLXNA1, TNFRSF10B, ANXA3, CARD9, BMPR1B, IKBKB, MET, BNIP3, PLXNA3, ANG, IL2RB, ROR1, NOD2, COL4A1, TBXAS1, SLITRK6, CACNB4, IFT57, IL18, RIPK2, IL12A, KDR, LRRC2, NFKB1, FADD, PTGFR, TNFRSF25, FGF2, MMP2, HRK, BBC3, NFKBID, ACVR2B, PEA15, VCAM1, CASP4, SLIT2, CEACAM1, CXCL8, BCL2L1, PASK, ANGPTL4, CASP7, SKI, GFRA1, STYK1, BIRC2, PLCE1, DEDD, SELP, PDE4B, FGFR4, PDGFRB, PIDD1, FLT1, NFKBIE, PLCB2, BCL3, PLXNB3, SEMA3F, VASH1, CCR4, RSU1, CES1, CSF3, SLIT3, THBS1, RYK, PMAIP1, A2M, MAPK14, FGFR1, PTGS1, CD34, IGF1R, LRRC28, CASP2, BAX, BMPR2, ITGB3, CD40, CCN2, CRADD, TGFA, HGF, PLXNB1, ENPP2, VEGFB, IKBKE, RELA, BIRC6, IL33R, XIAP, CXCL2, SELE, FOXC2, NRP1, TGFB1, LTB, TNFRSF10A, IL7, ACVR2A, DAPK1, PYCARD, NR3C1, INSR, GRN, TBK1, MST1R, TNFSF13B, TIMP2, SMAD3, BNIP3L, EPHA4, RELB, EDIL3, MERTK, EPHA2, COL4A2, TNFRSF1A, CXCL11, TIMP3, BCL2L10, ACVR1, MC2R, LRR1, ITGA4, LTC4S, EPHA5, CCL5, TNFSF10, BAK1, ANXA1, ADRB1, ITGB2, VEGFD, CDH5, FBLN5, PLXNA4, ACTB, DIABLO, PTGIR, FGFRL1, KIT, HLA-DRB1, CARD6, BIRC3, EPHB1, ERBB2, REL, VEGFC, LTA, DEDD2, ICAM1, PLCG1, HMOX1, ADAMTS1, ERBB3, PLXNA2, PDE4D, NAIP, ADRB2, CASP3, IKBKG, PECAM1, PDGFB, TNFRSF18, HRH2, CD38, FN1, BCL2, IL1R1, FLT4, ALOX5, CASP8, NFKBIZ, NFKBIA, DDR2, ADGRB1, TNFRSF21, NFKB2, LMTK2, PLA2G5, HIP1
